Paper: PMC9824894
Gene lists read by software from the paper's tables and supplementary files (Rummagene). Names were converted to human gene symbols, whatever the organism studied; row order is not kept.

Column: nutrients-15-00197.nxml--Gene_Protein
Caption: Under threonine diets (**Table 6**)  Absolute relative expression of mRNA as determined by RT-qPCR for threonine dietsLiverL-PKCD36CPT1aACOXACCaFASMTTPFGF21MuscleCPT1bEATUCP1UCP2UCP3HypothalamusFGF R1FGF R2BFGF R2CFGF R3NPYAGRPY2RPOMCCARTMORMC3RMC4RCRF
Genes (18): ACOX1, AGRP, CARTPT, CD36, FAS, FGF21, GK, MC3R, MC4R, MCL1, MTTP, NPY, OPRM1, POMC, RPL13A, UCP1, UCP2, UCP3

Column: nutrients-15-00197.nxml--Organ
Genes (16): ACOX1, AGRP, CARTPT, CD36, FAS, FGF21, MC3R, MC4R, MCL1, MTTP, NPY, OPRM1, POMC, UCP1, UCP2, UCP3
